Gene lists read by software from the paper's tables and supplementary files (Rummagene). Names were converted to human gene symbols, whatever the organism studied; row order is not kept.

Genes (258): GUCY1B1, APOD, HHIP, PPP2CB, BACE2, PLPP2, CXCL14, AKR1C2, SEPTIN9, NTNG1, SH3PXD2A, TGM2, ATP11A, RUNX1, MMP11, LYZ, ANGPTL4, CDCP1, SCN2A, OLFM4, PGAP6, KRT10, VCAN, B3GNT6, PCDHB8, GOLM1, QPCT, GPC1, CEACAM5, SLC5A1, CALML5, SLITRK4, CACNB4, ENPP5, LTF, HFM1, BMF, ATP8A2, ARHGEF3, AEBP1, PGC, SERPINA3, DNAH11, MIDN, CPPED1, ITGA11, ENTPD8, PCDHB5, GGH, CPNE2, LAMC2, DAB2IP, NAT1, SFRP4, CA1, FN1, A2ML1, ADGRG1, ELF3, CASP2, TMEM45B, COL2A1, LRRC31, BBOX1, HGF, SFXN5, ALPK2, CCL28, RNF144B, VWA1, KL, PFKFB3, EML6, FRK, RGS17, ADGRF5, IMPDH1, IFI6, MYBL2, ADPRH, GNA15, GALNT12, NEK6, RRM2, PDLIM3, DPYD, GPRC5A, ADGRF1, SYT13, TLE1, F3, GREM1, ABCC3, IDH1, ANKRD29, CIART, OAS3, ZNF395, FAM149A, PROM1, ISLR2, ATP6V0D1, TNFRSF12A, CELSR3, ADM, FAM171A1, PCDHB6, GP2, DNAH3, PPP1R1B, MMP9, CHI3L1, NUDT10, RIMS2, STEAP4, ZNF208, TTYH3, AMPD3, PLEKHG1, SDC4, PIGR, PLA1A, PPFIA4, NEFH, SORL1, AGR3, GBP3, HP, TCN1, LIMK1, WNK2, SYT7, PTK6, PCDHB16, ITM2A, DMKN, ADD2, PRKG2, LRP1, ANXA1, TAGLN2, RGS1, RARG, POTEF, CTSO, CLDN1, CDH3, NCALD, VDR, KRT80, CTSK, CLSTN2, ESRRG, LDHA, SPP1, ISG15, TNFRSF21, CSGALNACT1, MDK, CDH1, CTSB, ITPR1, AKR1C1, ERG, KCNG3, PCDHB7, SERPINA1, DTNA, LFNG, BNIP3L, BHLHE40, CUX2, WWP2, MDFI, OAS2, ZNF608, EEF1A2, CDC42EP1, VSTM2L, AGRN, SOD3, SLC10A7, SLC14A1, KRT19, MLF1, MAPK13, GSR, DIAPH3, MYH14, POU2AF1, GLDC, LCN2, SDC1, DDIT4, PLA2G2A, KCNK3, PFKL, CREB5, UGT1A8, NFIX, PLEKHG4B, CDKN2A, ZC4H2, FDFT1, IYD, SPTSSB, NOL4, GJB2, VSTM2A, GUCY1A1, NGEF, KLF5, COL9A2, MMP15, PCDHB3, HDAC9, NDRG4, PPARG, C3, MMP14, ANXA2, TMEM26, PLAT, MUC1, NDRG1, EPPK1, KCNJ15, LAMA3, ISLR, IL17RD, SCAMP5, COMP, VNN2, THBS2, KIF12, SLC7A5, ANK1, ROPN1B, GRM7, UCP2, CRIP2, S100A10, RGS13, COL5A2, ELAPOR2, POF1B, E2F4, HJURP, LAMA1, CKAP2, LAMP5, SOX9, JCHAIN, PDZK1IP1, VWDE, HIP1, STON1, GULP1
Column: mmc3.xlsx-S6A_up_mPCa_vs_PCa-The_up-regulated_genes_in_metastasis_group_compared_to_primary_group

Genes (122): ADGRL2, RPS27, RPS5, CHST2, SLC6A11, FUT9, TTC29, RLN2, RGPD5, PDE10A, MEGF10, RPS12, ELOVL7, ST6GALNAC5, GLYATL1, PARM1, SLC26A7, MME, FYB2, ALOX15B, ANPEP, POPDC1, HPGD, RPS18, ADAMTSL1, FABP5, NTNG2, PRTG, KCNMB2, CHGA, FRMPD2, TNFAIP8, OTULINL, BANK1, RPS8, OPRK1, SMS, GLIPR2, SELENOP, EIF3E, LRRTM4, RPL17, RIC8B, MCCC2, RLN1, DMRTA1, CAMK2N1, WNT11, MAPK4, IGF1, KITLG, HLA-DRB5, RPL7, RYR2, ZNF697, SLCO1A2, ERVMER34-1, HMGCS2, TMCC3, RASSF6, VGLL3, MYC, YIPF1, ELOVL2, USP9Y, SLC39A8, SORD, DMXL1, LBH, ADRB1, SFTPA2, C1orf115, RPL26, PKNOX2, VXN, ADD3, RPS3A, THSD7A, CCSER1, SLC45A2, S1PR3, SLC22A10, RPL12, SLC16A1, IMPA1, RPS6, HLA-DQA1, UAP1, MYBPC1, MAP2, ADHFE1, COL12A1, BEND4, RPL8, TMEM150C, PI15, RPL22L1, SPON2, ACADL, SLC16A9, GPM6A, SYT1, SLC39A6, ELF5, SDK1, STK26, ANK3, CYP1B1, PTPRM, FAM13C, SESN3, ADGRG2, RPL41, SLC10A5, MRPS27, AK5, PEX5L, SLC16A10, PTGFR, SOCS2, PCDH20, FAM135B
Column: mmc3.xlsx-S6B_down_mPCa_vs_PCa-The_down-regulated_genes_in_metastasis_group_compared_to_primary_group

Genes (1972): HMGA1, TIPIN, MLEC, MYO5B, TRIP13, EIF2B4, RPL14, POGK, TMEM190, C11orf52, TBC1D10A, CCDC112, RPL6, SLC4A4, PCYT2, RRAGD, HACL2, ARFRP1, CCNY, RPL18A, CDK2AP2, PRSS8, FBXW9, SAR1B, SRSF8, TRPV6, SEMA4A, AHCYL1, TRAPPC8, CIT, GPRIN1, RAB11FIP4, PPFIA3, SERHL2, NXPE2, PKIB, TUBB2A, PANK1, SGO2, PALM2AKAP2, CTXN1, COL6A6, CEP83, ARL17A, NUDT16L1, SEC61A1, NTHL1, SLC35B2, LAT2, ARL6IP6, GARRE1, NEB, LIG1, TOP3B, GARIN1A, NUCB2, NUDT8, MAPK4, PRAG1, CBLL1, HMG20B, TMEM120B, GCDH, CRLF1, SIGLEC1, DLK2, MARCKSL1, DBNDD1, NQO2, RGPD4, CSNK1G3, ANKRD18A, ZDHHC11B, NCKAP5, TBX1, CLDN4, EFNA4, CCDC61, ZRANB3, CAMK2N1, ZNF124, C21orf91, LMNTD2, ADARB1, WHRN, TUBB3, SNX25, SPC24, MYH7, ADPRS, SOWAHB, KIAA1614, GRK4, MEN1, NCEH1, LINGO1, PEX6, GP6, NXT1, B4GALT7, COASY, UTP14A, KLF15, ALG8, P2RX5, VEZT, PFAS, CHRNA3, TMEM216, C10orf95, KMT2B, HARBI1, COMT, EPB41L4B, IL17RC, ZBTB18, TEX22, PGC, TNNT1, CARF, TTLL12, RAB41, GPR157, STOML2, RAD21, CCDC117, KPTN, P4HA3, JUP, FYB2, KCNN2, RET, CAPN5, UBA1, C9orf152, YARS2, LPL, CTDSP2, SBF1, NCALD, EIF3H, RAMP1, CABCOCO1, FGFRL1, NOS1AP, EPN3, SLC33A1, NHSL3, APLN, HID1, CFAP36, UBA52, KLKB1, TRIM3, MROH1, ECI2, CDON, ITPA, PCNX3, ZNF606, GGT1, HCAR2, CHRM3, FOXM1, HK2, HMOX1, KLHL41, SLC35A3, TIMELESS, SLC38A12, DAXX, SLC13A4, KEAP1, BANK1, FBXO43, DIAPH3, PKMYT1, EPB41L1, DCXR, MAOA, BCL9, ARHGAP19, RPL27A, ENTPD5, MYL6B, VIPR1, STK32C, FBLN7, CDT1, KLHL31, MAPK11, DOT1L, NEK5, RYR2, SLC12A8, PRAM1, ZCCHC2, SH3BGRL3, TMEM186, IDUA, LAD1, NME9, SNX1, SLC26A6, SPDYE2, SPRYD4, KRTCAP3, HCN3, IARS2, PGAM5, ALAD, RUNX1, ACTR5, POLH, KCNG2, CNPPD1, C1orf226, GNE, DNMT3B, CNTNAP2, RAB17, MYBL2, CHCHD5, ZNF579, C8orf34, ADRB1, DUSP4, CCDC142, NIPAL1, C6orf52, PIANP, NUDT1, PARD6B, SLC7A8, GSTZ1, FAM81A, UGGT1, MAP3K9, NUTM2G, KIF18B, LCMT2, VPS35, DYNLRB1, TATDN2, ITGA10, CLEC18A, RPS6, ZNF331, RIPK2, ZMYND8, GABRG3, TRIM36, BMI1, PLXNA4, DDR1, H2AC14, EIF2S3, LYPLA2, DSG2, MRFAP1, ZNF350, RCC1, TMTC4, WNT7B, NAGLU, ATAT1, ZP3, LRRN4, HYDIN, UBAP2, CASKIN1, CLGN, RETREG3, ENPP6, SEC14L5, TRIP6, H2AC18, HOXB9, DDAH1, TM4SF1, KIAA0319L, TECPR2, ZFP41, F12, ZNF526, SPINT2, PLA2G4C, CORO1B, TP53AIP1, DDRGK1, ARSK, MED19, LRRC8E, FANCD2, PDP1, MSANTD1, PIK3AP1, MCM5, MEX3A, RPS6KA1, IPO4, MAB21L2, HES6, IL6R, ZBTB6, IDO1, NRCAM, PLXNA1, FIBP, SHISA3, KCTD21, ZNF341, PLPP4, NDRG1, ZDHHC24, ZC3H3, AFDN, TVP23C, STK36, ELL2, CECR2, TEP1, NLN, RDH11, TEX11, LAMTOR1, COLEC12, NKAIN1, RSAD1, BANF1, SHISA6, PPFIA2, MIA2, TXN2, PRMT7, AGBL3, ING4, LRBA, TXNRD2, DSC2, PPP3CA, MCM10, SLC45A3, COMP, XTBD1, ERCC6, URB1, GIN1, ZNF574, PPIL3, TRIM33, ERGIC1, CDK5RAP1, NPIPB15, CASTOR2, RIPPLY3, TMEM132A, C16orf54, TIMM44, CYP3A4, FTCDNL1, PDCD2L, UVSSA, HSPBP1, MEFV, KIF24, RBBP8NL, TENM1, BICRA, ZNF577, PPM1J, RASSF7, DHX37, LRRC45, ZNF763, FBP2, TMC5, MAST2, ZNF148, PCSK6, SRCIN1, TPRN, AUH, CACFD1, COMMD5, LBH, ATP6V1B1, ARMC3, IL11, MDGA1, ABCB8, NPM3, CYB561A3, VGF, FHIP1A, ZNF837, ADAMTS13, EBF2, TSR1, ANXA9, DDX55, BOLA2, IL4I1, SPP1, LDLRAD3, ZC3H8, SLC12A6, RASSF5, MIMS1, RPL28, RNF208, FAM221B, CPNE7, SLC46A1, ZFAT, JTB, PTHLH, RPS20, PKIA, OR51G2, WASHC2A, INPPL1, TSC22D3, RTL10, CR1, RPL31, CHD6, ADA2, ANKMY1, HSPA8, NFYA, TTC6, CFAP52, CABP4, CCDC141, BZW1, RIMKLA, DPP7, SULT4A1, FBXL18, MXRA8, SLC17A5, EFCAB6, RUFY2, MCUR1, PLA2G7, ALKAL1, HOXC4, TESK2, GDPD1, NNMT, MELK, MRPL58, FOXH1, CENPF, GTF2IRD1, GPT2, ESRP2, B4GALNT4, PPP1R9A, PIP4K2C, MEGF8, PRELID3B, ATAD5, MLLT11, BCL7B, ENC1, PLEKHG6, DBP, SFXN2, TMEM140, PTGES3L, TMEM266, FRMPD2, FAAH, RPS26, CCDC18, ECPAS, SIL1, PEX5L, PHF23, NPY, FBXO24, IMPDH1, OR8D1, PAQR4, PNPLA4, TPH1, ZNF506, KCNJ2, GSTO2, PIH1D1, AGTRAP, NEK3, COL22A1, SLC49A3, SLC2A10, GOLGA7B, GLT8D1, INTS11, RCL1, CIZ1, CRTC3, ZBTB45, ARID3A, TRDN, DNAJC10, GIT1, FLAD1, ASPM, TEDC1, APOL4, AGK, NTAQ1, AKT1, BUB1, ZNF10, CLPP, RHBDF1, UCN, CXADR, RNF13, CLMN, OTUD7B, VKORC1L1, ZNF668, ITPR3, FKBP4, PDIA5, HEY2, DAZAP2, PRR11, RUBCN, STKLD1, IL2RA, OSBP2, MATK, PTGIR, SNRNP35, UQCC6, LETM1, CDK7, OR2C3, UBE2S, DNAJC2, STK11IP, ELOVL2, VSTM2L, CAMKK2, SEMA6C, RHOU, BLTP3A, RALGAPA2, COX8A, TP73, DLG2, DNASE1L2, DMRTA1, HOXD3, MEGF11, GPI, CLEC18C, RTN1, POU5F1B, TSPAN12, ENO3, MROH6, CANT1, DNAL4, CCDC14, HS6ST3, ATP5F1E, POP1, CSAD, BAIAP2, IL20RA, DNPEP, SLC10A1, KLK2, HIC2, IRAK1, PTPN3, BMP8A, GFUS, MED12L, ARHGAP39, TRAF4, SMCO4, E2F3, CAPN13, SH3KBP1, HLCS, AGRN, GET1, LRFN2, STAT6, SLC52A1, OPLAH, TACC3, LMX1B, NELFA, CPT1A, GGPS1, ZNF26, ZBTB12, INTS12, PWP2, ENTREP1, BRD2, MYCN, LSM4, RPL17, NAT8, B3GAT1, ZBTB7B, ART1, WDR24, ESPL1, ISLR2, DRAXIN, TCEA3, DENND10, CASQ1, ZNF180, CPVL, TMCC1, BCOR, NFS1, PCBD2, ANOS1, PRPS1, NKAIN4, DNAJB9, CCSER1, OPN3, TNK2, MTHFR, RB1CC1, RRP7A, TCAP, NPAS2, PCDH1, COQ8A, GCN1, HJURP, ZNF554, FAM20B, IRF5, SATB2, MAD1L1, MYOZ1, SDK2, USHBP1, ATG13, GOLM1, HDHD5, RAC3, FOXRED2, LENEP, ESR1, MYRIP, TRIB3, CEP89, SHROOM1, RAB6C, HOXA9, IMPA2, STPG3, TBC1D31, MYH7B, NICOL1, DNAAF8, RPL7A, RHPN1, CHAF1A, CYBC1, THBS2, ASPSCR1, LLGL1, TUFT1, C1orf116, BBOF1, MARCHF9, ACP5, TOP2A, OSBPL5, GRN, MYO10, RECQL4, FER1L5, DDX59, TMEM125, LRRC8D, MYB, GPX4, AURKA, TECR, C1orf159, CORO2A, DEGS2, C9orf43, PHKA1, PXMP4, NDUFAF6, SSBP4, IPO13, AGAP5, PPA2, PKNOX1, CRTC1, HOXA5, KRT18, BARX2, ATAD3A, EXOC6, ZNF396, EPPK1, SPATS2, PRR19, LRG1, MIGA2, TROAP, NVL, ZBED1, TMED3, MUC20, MAP3K10, POLR1A, TAS1R3, UNKL, KIF15, C14orf93, ALG14, FZD8, DNAH5, CFAP53, PRUNE1, METTL21A, CD24, C3orf52, CRB2, SPAG1, ZNF585B, PAQR6, ANGEL1, ZXDA, SND1, LRRIQ1, FGFR3, LIG3, ARVCF, C1RL, TP53I11, NTM, ZBTB22, FABP5, TMC8, TEDDM1, TTC21A, CCDC85C, REEP6, ASCL1, TARP, ATG9A, MBOAT2, SLC38A10, RABL6, XBP1, CTNND2, FAM91A1, COA6, SPDEF, DSCC1, GFOD2, SAPCD2, CIAO3, FBXO46, ABHD2, HNF4G, DTNB, TFF3, CCNQ, SLC25A6, RABEPK, ZNF385C, ASRGL1, ZNF213, KCTD13, PDE7A, MACROD1, PHLDB3, MINAR1, DYNLL1, HEBP2, SCAND3, GRHL2, CNGA1, ARHGEF37, SUMF1, OR1L6, NME1, GJB1, AHRR, MSH2, CCHCR1, YIPF1, MEAK7, TAB1, TGIF2, GPT, ZNF283, COMTD1, RGPD3, DCAF4L1, BOLA1, ERVFRD-1, NBEAL2, GABRB3, ZBED4, KLHL12, SHROOM3, DNAH10, B3GAT3, DOK3, ZNF18, SIM2, ECI1, EEF1D, RRP1B, BAK1, LRRC37A3, ENO1, SCG3, ICA1, ANKRD18B, SBNO2, EDARADD, SNU13, MTRFR, STAG3, TOP6BL, ZFP14, UNC13D, CERS1, PGRMC2, RPF2, SYTL2, RHOF, AGFG2, DCDC2C, PCDHGB1, PRDM15, TRPM4, CNKSR2, CREB3L4, IL34, PTGDR2, ZNF142, SMG8, NMNAT1, MOB3A, MAPKAPK3, GNMT, TPM3, GINS1, DNAH7, PPP2R5D, NECTIN4, RAP1GAP2, DUSP28, ACY1, GPANK1, MTSS1, CTHRC1, NETO2, FBXW10B, LZTS3, NDST1, ZNF16, COPRS, SLC35E2B, PSPN, KIF23, SMPD3, NBPF15, POPDC3, OXSM, MAPK8IP2, VARS1, ARMC12, DLX1, TJP3, GPR152, SLC23A1, TUSC2, KLF16, LRSAM1, FBXO6, CDCA7L, CCDC57, NFAM1, EIF2AK1, SERF1A, ENOX1, SENP1, AP1S3, TMEM107, ICE2, EFNA3, RAP1GAP, CLCN6, MAST3, AGMAT, CDK5, SCG2, LRGUK, CDR2L, NECAP2, ELOVL5, DEUP1, ADCK1, VOPP1, USP49, CCNG2, PTP4A3, MYH15, TMC7, PPAT, SCYL1, RANBP17, MAMSTR, RALBP1, PLCB3, ESRRA, TLK1, DPP3, FAM53A, CFAP65, SEC24D, CLPB, ZNF66, ZNF229, FASN, PATZ1, HDAC6, CAMSAP3, SLC16A1, BZW2, APC2, SBK1, AGAP1, GNB5, STIL, COL24A1, UNC5A, TMEM135, MTA3, TPX2, SIPA1L3, ADCY6, ZNF230, DHRS7, ATP7B, TMC3, ARID3B, SLC16A8, STAT2, SYT6, DBH, NR2F2, CDH4, GTF3C5, FAM234B, TLR9, SCD, GRIP1, BEND3, MTHFD2L, PNKD, SLC67A2, SPRED3, YEATS4, DBT, PPIL2, SPON2, POLR3B, CEP85, MYO5C, TFAP4, JPH3, EXD3, FANCF, DUS2, SIN3A, TMEM250, SARDH, FOXN1, DVL1, EFNA2, TOP1MT, KRT8, JPT1, PLEKHJ1, UMAD1, PCDHA8, HSPB9, LRFN1, KIF20B, SLC25A10, RABEP2, PCDHA11, PROB1, LZTS2, SLC50A1, DCBLD1, ARHGAP28, KIAA1143, FAM221A, TMEM52, AACS, NOSIP, RIBC1, COPE, BARX1, KIFC1, MFSD12, NSF, COL8A1, LMNB2, TC2N, RAB3IP, ACLY, MIOX, PLXNA3, CNDP2, TMEM192, TEX264, KIAA0586, MPI, ALG6, EHF, PLOD3, CLBA1, INTS5, ACSS1, ACTG1, ZNF697, SREBF1, RPL32, CEP152, RIOX2, ARFGEF3, HPN, ORAI1, RPS29, RMI1, GOLGA6L10, EPS8L2, AKR7A3, TP53, ACOT8, TMC4, LRRC19, GPAA1, NCAPG, USP35, TK1, DNAJC24, DKK2, RENBP, SEC16A, PITPNM2, SYT2, SLC43A1, RUFY4, TSG101, GRAP2, ADCK5, STEAP2, NAPRT, SAMD5, BLTP2, CFAP43, TMEM201, SLC6A14, DUS3L, AP1M2, REM2, URB2, ZNF274, DDX54, SYNJ2, CPNE4, GRM4, DIPK1B, TAX1BP1, CGN, WDR97, VPS37B, IGBP1, SPIRE1, TNNI1, OMA1, DNAJB1, TXLNB, HSF1, CCDC154, PLD2, KCNC3, STK16, CFAP44, ALDH18A1, KPNA2, PRDM10, PDPK1, TRRAP, ZKSCAN5, ITSN1, NALF2, SPATA33, TBC1D30, CARNS1, RTN4R, PDZK1, APOC1, MEMO1, ZNF607, RNF41, NKPD1, HOXB13, SLIT1, LYSET, SACK1G, PABPN1, ABCA2, THAP8, DOLK, CBLC, RITA1, SLC43A2, WRAP53, GOLT1A, CMTM3, SIGLEC5, OVGP1, H3C15, ANKEF1, RPH3AL, UBIAD1, ZDHHC4, KDM4B, MTX1, ZFP69B, RRH, EEF1A1, MPP7, ZNF3, CRY1, C2orf72, NGLY1, NECTIN3, CEP55, NADK, LIN7A, MYO6, SAXO4, ARHGEF4, TSNARE1, RPS6KA4, SLC67A1, C2CD3, RHD, GUSB, ABCG1, ADCK2, SYBU, PRAC2, CCDC13, ERN1, RABIF, KCMF1, FBXO5, RFC2, TACSTD2, SPIDR, KIF20A, SLC9A2, SASH1, DPH2, ARHGAP11A, MISP, CA1, PNPLA7, SCOC, SLC25A22, CHRNG, AKR1A1, RNF123, CERS4, SNX16, KCNJ14, ZNF773, VANGL1, PDGFB, ZNF566, GREM1, SGSM3, SH2D1B, PRR15L, ZNF224, MCCC2, TDRKH, IL17RA, CCNB1, BRSK2, AGTR1, COL9A2, BLM, ZBTB3, SRXN1, TMEM94, TUBB2B, ZNF222, DYSF, MPV17L2, ZNF775, FBXL16, RPL22L1, TSC1, TLN2, VXN, ISX, PRKDC, PLK5, LRCH3, SLC35F5, GMEB1, ZNF425, SFRP4, ANAPC11, PAK4, CDCA2, ALDH3B2, PRKCZ, MOGAT2, HOOK2, DARS2, RUVBL2, CTU1, E2F2, MTOR, COL11A1, DCLRE1A, MBP, NSD1, GPR75, CD9, CCDC77, H3C10, NWD1, CDKN2C, LSMEM1, SLC9A7, KCNJ9, DUS1L, GNB2, MB, PPP1R26, EEF1E1, UNC13B, PLA2G4F, TBPL1, KDM8, EVPL, TUT7, OTX1, TREX1, TRAPPC10, RASL11B, ZNF329, PRELID3A, ALOX15B, RPS17, EEF2, BDH1, TEC, RNF5, MSI1, NICN1, ELOVL7, RAVER1, RSL1D1, CYP4F2, HM13, RRP9, GLIPR2, PAIP2B, FOXD4L4, PFDN2, SH3RF1, GMEB2, UHRF1, SPTBN2, CYTH3, NCAM2, ESRRG, CYC1, GPR88, TLL2, BAIAP2L1, PDIA4, DHCR7, TAF6L, CRACR2B, ANAPC5, CTU2, PREP, ZNF583, INHBA, NOS3, IGSF21, IGSF9, STMN2, NLE1, PUS7, CLDN7, RPS21, SYP, COL12A1, UBE2A, WNT11, ATP13A2, PLEKHH1, NDUFV3, SYTL5, CTAGE9, FYCO1, PPIL6, PTGFR, PYCR1, RINL, SORD, MAD2L2, UBE2N, DBF4, SLC33A2, TAF5, NDUFA8, FBXO10, OR1C1, ZNF398, CCDC51, TRIAP1, RTN4RL2, AADAT, PLA2G2A, HOXA10, H2BC15, RUVBL1, CENPE, LYN, AK5, RHOA, BCDIN3D, SNCA, UBE2E1, CLN8, TOX3, C6orf132, VDAC1, UQCRH, PLA1A, RAB25, SMS, MUC4, RNF187, NUP205, B3GNT8, MYPOP, LRRC56, CXCR3, LCLAT1, MXD3, MPZL1, RFX6, SPEG, HEATR5B, DPAGT1, PRR36, TJP1, PTPRS, CAMKK1, ARHGEF38, IFT140, KDF1, CSE1L, ITFG2, DCLRE1B, TRPM8, CDX2, ENTPD7, PELP1, SEC31A, MARS2, CFAP90, IL17B, TSSC4, PYCR3, PLEKHO1, TRIM59, RPP40, C20orf96, MXI1, RPL7L1, CYP4F22, OTUB2, BMPR1B, LIMA1, FAM227A, RPP25L, FAM222A, FAT1, CLDN23, CHD9, NLRC3, ARHGAP32, SIRT4, NSMCE2, GDAP1L1, SMARCC1, NTNG2, SMIM14, PRICKLE1, ISM1, MTFR1, SACK1F, WDR90, PCDH17, ACVR1, BRWD3, PGM3, GPR146, ATP2A1, ATF6B, RPL29, NXPE1, DSP, RAB26, SPC25, TYSND1, TANC2, MIA3, NUP50, MYC, LY6K, NIF3L1, PLCXD3, DHTKD1, RAB11A, ASH2L, SIRAL2, ATF1, PPP2R2C, KIF3B, GNPNAT1, DLAT, MRPS17, CRAT, METTL8, VPS37C, SLC35G6, CDK5R1, FLRT1, SMPDL3B, TEKT4, SRMS, TESMIN, IQSEC1, TCHH, PTPRF, SDK1, PBK, E2F7, WDR25, DNAJC6, VPS52, POC1A, RPS5, SYT12, FGF13, ATAD2, PIP4K2B, CDC6, KCTD15, ISOC2, GREM2, DNHD1, KIF4A, MAP6D1, CHTF18, AASDH, LIMCH1, ANPEP, GPHRB, SULT6B1, ZDHHC11, FAM110B, SLC16A10, WHR1, TBC1D16, DEPTOR, NHSL1, PIK3R5, IGSF8, RFX1, C1orf122, SERINC2, NAT9, AXIN2, FAAP100, NF2, ZNF367, COLGALT1, TECPR1, NANOG, FEV, FZD9, C17orf58, FICD, AK9, RRS1, KCNS3, RASSF6, JADE2, EN2, CBS, POR, SLC37A1, MND1, GPR143, DLX2, PLIN5, LSM11, BSPRY, CCT3, PRR18, PREB, SDF2L1, QTGAL, R3HDM4, CCDC50, EFCAB12, THBS3, AXDND1, KAZALD1, MSL3, BICD1, PANX2, BRIP1, FCHSD1, DNMBP, SLC25A39, LINGO4, HMOX2, TST, PPIP5K1, PGP, MCM4, PDE10A, B3GALT6, NUAK2, HSD17B3, TFAP2C, MGAT4B, RPS15A, SCN9A, SLC16A9, BCAP31, NME1-NME2, PLD6, ZNF34, NACC1, IQGAP3, ASPG, BAIAP3, ZNF282, TNFSF10, POLR3G, CCNL2, ELL3, MID2, HGH1, MAZ, SLC2A1, SCRIB, MRPL4, CROCC, CXCL14, ZGRF1, TUBG1, RHPN2, CCNF, JADE3, SCNN1D, L2HGDH, HYAL1, GRIN1, FCGBP, THBS4, KIFC2, ATP6V1C2, PLEKHB1, IRAK4, PPP1R16A, RAD54L2, PNKP, DHCR24, LEF1, SCAF11, CBX4, SLC19A1, SEMA3C, SVEP1, ZFY, FOXA1, OCLN, CHDH, QRFP, SHANK2, SLC68A1, PGLS, CSTF2, HECTD3, DHX34, CBR1, CYB561, AP1S1, AKT1S1, MAP2, CADM1, WWC1, SLC44A4, EPHA10, MATCAP2, GRB7, WDR74, TET3, PCDHA2, PSRC1, GPR108, NUDT2, ELFN2, GATA1, STMN1, CDK2AP1, SEC11C, ERBB3, RPGRIP1, STK35, TIMM10, SLC39A1, PACSIN1, PDE3A, LCTL, AGPAT3, ZNF792, STYX, GHSR, PUF60, CSNK2A1, ADCY10, MMACHC, COX7A2, TRAF2, ARHGEF33, ANKRD54, PODXL2, PNPO, SLC46A2, ZNF480, SPINT1, BLOC1S2, DNASE1, DNAH1, DPP9, TRIM66, C4B, IGFN1, ANKRD52, TBKBP1, ZDHHC23, STRN4, ITGA11, RAB3D, RPS10, GAREM1, MS4A10, COL28A1, CBX8, ZNF687, ABCF3, AKAP8, REPS2, FXYD3, EPCAM, SLC38A4, ZDHHC12, ST8SIA2, TBC1D3H, ATP8A2, HS1BP3, USP54, UBE2C, RSL24D1, TUBA3D, DIAPH1, FCN1, CLN3, UVRAG, GZF1, PC, ADI1, OPA1, ZNF862, RAB39A, BIVM, RNF220, SYT15, OPA3, PPFIA4, STX19, SLC35C1, SACK1H, HDLBP, ARMC6, CCNB3, ABCB9, KNSTRN, PRG4, ABCA3, KIF11, BBS4, ALCAM, KCNJ11, PLEKHA7, METTL5, PMVK, CYFIP2, CHI3L1, PTPRJ, RANGAP1, GNAI1, AMZ1, BLOC1S3, PDIA2, PIAS4, AARS2, SDHAF3, SS18L1, TRPM2, ADAM8, KIF22, ZFHX2, ZNF93, ADM2, JPH1, SLC7A11, GRHL3, ZG16B, TONSL, PTPRE, CCDC81, HDAC5, MYG1, TNNT2, ZNF354B, SESN3, DCAF13, PPP1R13B, GRWD1, CLPTM1L, FNDC1, CHD7, DPM3, NAE1, DENND1C, HS3ST1, SOAT1, INPP5J, ACTMAP, CELF3, TNIP1, LILRB4, TBC1D3C, CYP2F1, THSD7A, ZSCAN5A, ECE2, MORC2, ZDHHC18, RORC, MINDY1, BRPF3, HMBOX1, MKI67, DNLZ, LIG4, RAB3B, BICDL2, STEAP1, ACTL10, ALDH6A1, SLC22A23, PDE9A, DMXL2, NUP210L, ARHGDIG, CKAP2L, NT5C3B, SPATA2L, PAICS, TMTC2, FAM170A, ZSWIM4, C2CD4D, GGCT, ECT2, SLC25A45, TRIM11, AIF1L, ZNF625, TBCE, KANK1, SFT2D1, KLHDC9, SARM1, NKX2-3, GJA4, SOCS2, GATA2, PPM1E, IMPA1, DISP2, MICAL2, EZH2, PTDSS1, SEMA3G, TRAPPC6A, TUBB, PWWP2B, ZC3H7A, FIGNL1, PRKAG2, SLC3A2, SGSM2, PCMTD1, CRACDL, RPS2, ICAM3, ADRB2, SLC34A3, ALDH3B1, CSPG5, KIAA1549, RNF157, WSB2, PHF8, JARID2, LRRC63, STAU2, SAMD15, BTBD2, PKP3, OR51F1, FRMPD3, MTMR2, LRRC26, C19orf25, UBE2O, BAX, SLC26A5, BORCS8, TRAPPC9, TTN, OPN1SW, NSD2, UTRN, SCX, ELP6, SSR3, BANP, ZBTB32, FOXB2, CSNK1G1, ATP6V0E2, CCDC120, CAMK2B, PTPRN2, GLO1, HOXC6, FNDC10, HSH2D, BTF3L4, TMEM229B, DHRS11, TMEM120A, ZNF649, ZNF575, BUB1B, MRPL57, PAH, PNP, SCMH1, NHERF2, SLC2A11, TMEM184A, MRPS24, ATP13A1, RGS3, KNL1, ATP6V1E2, PRMT1, ST14, RAB19, CDK6, EDEM3, CCDC86, CRYZL1, LLGL2, MRAP, WDR13, MDH2, TUBA1C, CLCF1, KHDC4, PSMG3, JRK, GPRASP3, CLSPN, UFSP1, MLX, TMEM134, POSTN, RIBC2, SCAI, TMEM161A, THRB, MRPL48, CD151, TLCD1, IFT74, C1orf115, ZNF285, TRAF7, SNRPD2, PIGM, ZBTB24, SAMD10, RAB15, GBF1, TRIM27, SSC4D, ZNF646, IAH1, ZNF708, EBF3, ERO1B, NABP2, APMAP, NIN, DRG2, IRF2
Column: mmc3.xlsx-S8A_hyper_m6A_PCa_vs_benign-The_hyper-methylated_genes_in_primary_group_compared_to_benign_group

Paper: PMC10130690 (part 2 of 4)
